Paper: PMC12268967
Source: Rummagene, which extracts columns of genes from supplementary tables. Genes are given as human symbols even where the study used another organism, and not in the table's order.

Column: JCMM-29-e70657-s013.docx-0-Gene_id
Genes (9): SPTBN2, FGF1, SCNN1B, SIM2, PROX1, DPEP1, GPC3, MPP7, CIMAP1B

Column: JCMM-29-e70657-s016.docx-0-mRNA
Genes (39): DNER, SOSTDC1, MPP7, SPTBN2, COL23A1, CLIC5, F11, DPEP1, S100A2, CRHBP, FAM167A, SLC52A3, SUSD4, ENPP3, AFM, ATP6V1C2, GPC3, NDNF, NELL1, SLC22A8, CASR, CYP2J2, CLCNKA, HS6ST2, SCNN1G, ESRRG, SCNN1B, TNFAIP6, TMEM178A, L1CAM, GATA3, MT1G, RALYL, HOXB9, SLC6A3, SLC4A11, FGF1, PPP1R1A, PTGER1

Column: JCMM-29-e70657-s016.docx-0-mRNA_1
Genes (39): SLC18A3, LAIR1, SCGN, PAEP, DIRAS2, IYD, RASD2, LRRN2, BRINP3, SCGB3A2, CEL, GABRD, CIMAP1B, SYT7, HRH2, TMEM45A, PTHLH, SEMA6D, ITGAX, GDF6, CXCL13, GZMH, B4GALNT3, TUBB2B, KLRG2, C5orf46, SIM2, SEMA5B, SLC17A4, ST8SIA4, PROX1, PMCH, NETO2, QRFPR, COL5A3, CDCA2, PCSK6, RPS6KA6, PLG

Column: JCMM-29-e70657-s017.docx-0-mRNA
Genes (20): FGF1, CIMAP1B, ESRRG, CLIC5, ST8SIA4, SCNN1G, MPP7, CXCL13, RPS6KA6, SCNN1B, QRFPR, SIM2, SPTBN2, PROX1, CASR, DPEP1, HOXB9, PAEP, PTHLH, GPC3
